Source: Rummagene, which extracts columns of genes from supplementary tables. Genes are given as human symbols even where the study used another organism, and not in the table's order.

Genes (17): PRKD1, FAABTP, PRKD3, NOX5, MARCKSL1, XIAP, TSC2, EMP1, SPINK1, PRKD2, MYH9, INSIG2, GNB4, GALNT6, PPARG, NRAS, CPA4
Column: CAM4-8-729-s008.xlsx-Table_S1-Table_S1_Primer_sequences_for_real-time_RT-PCR
Caption: used as an internal control. The real‐time PCR primer sequences are listed in Table **S1**  Click here for additional data file

Genes (464): GOLGB1, CST4, VHL, LCP2, HECTD3, UBD, TERF2, GNB1, UBC, SHPRH, NR4A1, TOLLIP, GORASP2, HDAC5, HSPD1, CXCR4, RAB11A, CEBPA, F3, PPP1CA, EVA1A, SRC, HEY1, TMEM33, BAG6, GABPA, TMEM263, STOM, IL18, CASP4, SLC25A20, HDAC4, ADIRF, UBR7, UNC119, SLCO4A1, RAC1, GRIP1, XIAP, GNAI2, MYC, GAPDH, RIPK3, FN1, CASK, COPS6, NEDD4L, NAP1L1, FECH, HSPA1B, RPL21, CSNK1E, NOS2, KLHL8, TFF3, P4HB, LDOC1, DUSP1, SPI1, CLDN1, MID2, INSIG1, EPAS1, EP300, TLR2, RBM4B, ANKRD50, HAX1, FAM8A1, TANK, PDIA3, ALDH1B1, CFTR, RDH10, CHN2, SUMO1, PTK2, PAG1, UTP14A, ERBB2, ARRB1, HNRNPM, IGBP1, KIF3A, IKBKG, PIN1, USP45, ABCA5, TFCP2, TSC2, TRIP6, NCF1, IRF3, REL, FAM174A, CDH1, GSK3B, RAB4A, SNX10, TINF2, STAC, YWHAZ, CDS1, RALA, TMEM177, LNX1, STUB1, VIPR1, NEDD4, RPL29, SCNN1A, ACTB, SPDEF, CLTC, RAF1, JAK2, MITF, CDK1, DISC1, DCUN1D1, TK1, AHNAK2, LRP12, SEL1L, C11orf65, SQSTM1, HAS2, CPA4, INSIG2, POLR2F, LYRM7, CREBBP, CUL2, OSTM1, CSF3, TJP1, CUL3, HSP90AB1, MOSPD2, USP10, PPARG, CLIC3, VCAM1, ZBTB6, ANKRD23, MRM3, CCDC85B, RARA, ALOX5AP, CCDC146, TRAF6, IFT54, CALM3, H4C5, SKP2, LIMCH1, SOD2, SNAP91, CREB1, ITGA4, ZNF25, TP53, IL1B, CLDND1, COPS5, MTOR, TOP6BL, CEBPE, MAPK1, NFKB1, C3, LONRF3, GNG12, SMAD2, NDN, POT1, PITPNC1, ROBO4, ASS1, SMAD3, GINM1, H1-5, MAPKAP1, PPP1R3C, ENO1, ELAVL1, CBL, UBE2E3, S100P, MRPL45, UBE2E1, RNF138, NUP62CL, NEK1, SKIL, CASP1, GANAB, POU5F1, YY1, LURAP1L, TSG101, ELOVL7, RAP1A, RTCA, ITGB1, BOK, ELOC, KPNA1, BCL2A1, SYBU, ARL15, S100A1, CEBPB, CST1, CHUK, PCLAF, IRAK4, CTSA, SAR1B, EIF1B, SIRT3, NOPCHAP1, TRAF4, RPTOR, AGER, HNF4A, DYSF, LCK, NCF2, SLC25A3, ZNF792, CTNNB1, SP1, SUMO2, ZNF586, RUVBL2, TAF7, EIF4G1, ITGB1BP1, ETV4, FAABTP, LPXN, NID1, HAPSTR1, RAB12, FBXO6, GPRC5B, ME1, EPS15, INSC, LRP1, EIF3E, ONECUT1, LOXL1, MDM2, HSPA4, PDZK1IP1, P3H2, IRF2, S100A13, AR, IL18R1, FTSJ1, SOX9, BMAL1, ILF3, ERBB3, APC, UBE2D4, MMP7, SERPIND1, HSP90AA1, MYD88, ENPP1, PSMD1, LIG4, ZNF138, STC1, TRIM22, ETS2, LRRC58, NQO1, IQGAP2, ZFPM2, ITGA1, EIF1AX, GNB4, SHC1, TERF2IP, IL1A, BIRC3, ALDH3A1, PRKCI, EPB41, FH, NCOR1, FNDC3A, ITCH, AFAP1L2, SRY, IL1R1, SPRYD7, PRKD2, VCP, ESR1, CDC42, NEDD8, CCL20, PSMD13, UBE2W, MARCKSL1, FKBP7, AKT1, DEPDC1, SHROOM2, EEF1G, PTPN1, ESR2, ATP6V1A, COL6A3, SIRT1, H2BC11, TBXAS1, CHRNA5, TAF9, IFNA7, RELA, RXRA, GPRC5A, TCN1, BMX, COL12A1, GLCE, ALG9, ZFYVE9, TRIM48, RCBTB2, USP11, GRB2, JUP, CTNNBIP1, PTPRF, RAB11FIP1, HTRA4, NOX5, UBE2D1, ARL5A, CCDC190, FYN, STXBP5, PAN2, CFP, FLNA, ABCG2, YWHAQ, SYNCRIP, RCAN2, CAV1, PLCG1, TLR4, UBE2N, FOS, DISP1, GGCT, SPINK1, UBE2V2, LAPTM5, PSMD4, HNRNPUL1, SDHAF3, UBE2I, SH2B3, SCG5, IL1RAP, ZG16B, PDE6D, MAP3K3, GNAI3, TCF3, PSMD14, BAX, MAVS, LRIF1, FKBP14, SYT1, APP, MMP14, LRRC57, STX4, HSD11B1, BIK, PRR5L, ZNF749, STAT3, WASL, USP19, PTN, ITGA10, CEBPD, CUL1, PRPF40A, GJA1, C5, FHIT, NRIP1, CDA, HSPA9, DEGS1, ATXN1, GSTM4, YWHAH, ZBTB16, UBQLN4, LMNB1, GALNT6, TTC14, SF3B3, MAPK14, AKR1B10, CREB3L4, JUN, ABITRAM, PLAC8, HDAC3, DEFB1, IKBKE, LIMD1, RADIL, KHNYN, FIGN, MTNR1A, PITX3, USP7, FST, PLEKHG4B, FIG4, LAYN, LRP8, TMEM45A, AARS2, HDAC1, HSPA8, MYH9, RNF128, ZBED8, GFM2, BMPR2, SOD1, AMH, USP36, CILK1, YWHAE, ERO1B, UBE2E2, SVIL, SS18, EGR1, NMRK1, ASB2, SHARPIN, TMEM140, ALDOA, BIN1, STARD4
Column: CAM4-8-729-s019.xlsx-Table_S12-Unnamed_1
Caption: of the common hub‐node in the two networks (Figure 4E, Figure S4 and Table **S12**)  Click here for additional data file

Genes (317): TCN1, ELAVL1, FAABTP, EPS15, ATP13A2, SLCO4A1, PSMD1, ELOVL7, REL, SMAD2, VHL, MIX23, FECH, UBE2E1, ENPP1, SELENBP1, CEBPB, ATP6V1A, UBD, ZNF823, SAR1B, NEDD8, SQSTM1, KIF3A, H2BC11, ITGA1, RBM4B, EGFR, HSPA9, TLCD3A, SOD2, SPCS2, STXBP5, HSPA4, HECTD3, CST4, RPTOR, HNRNPL, NEK1, ZNF35, FYN, LRRC57, PLBD1, SMARCD1, TYW1, IRAK4, ARRB1, CAV1, LTBP2, SHBG, ABCA5, WDR76, NHLRC2, RAB11FIP1, GGCT, LIMCH1, CDC5L, TBC1D8, SMAD3, NUP62CL, FTSJ1, FKBP14, CCL2, GNB4, RCBTB2, IKBKB, HDAC5, TRIM48, MAVS, STOM, DYSF, CUL1, ABCG2, GNB1, PRKD3, ZEB2, YWHAQ, CRTAM, PTPRF, HNRNPM, NR4A1, NEDD4L, BIK, HSD11B1, APC, ZNF610, SHC1, CUL3, HNRNPU, VKORC1, UBC, MTOR, CASK, RELA, PSTPIP2, UBE2E3, LRP12, COPS5, ITCH, ITGA10, FADD, YWHAH, TRIP6, ZNF706, TANK, KLHL8, UBE2I, TRIP13, NOPCHAP1, ZNF138, MYC, PLD6, SIRT1, LAPTM5, MAPK1, RCAN2, TOP6BL, RTCA, ATP6V1B1, SMAD9, PRR5L, YWHAZ, LCP1, ZC3H12A, EDN1, LYRM7, CEBPA, PTBP1, ALDH3A1, RASD1, SHROOM2, FN1, MPV17, GPRC5B, SPDEF, HSP90AA1, MAPKAP1, IL7R, IKBKE, SLC25A3, DISC1, MMS19, AR, ZNF480, ESR1, PSMC5, NEDD4, CTSK, GPRC5A, HDAC1, ARNT, MAP3K8, CPA4, KRT15, FIG4, STAC, ONECUT1, RUVBL2, CBL, GJA1, EGR1, HDAC4, MTNR1A, CST1, CASP8, SUMO2, INSIG2, HAPSTR1, SLC40A1, ADIRF, CUL2, SPINK1, ZBTB41, BIN1, S1PR1, TMEM43, ITGA4, ELOC, BAX, SMARCE1, CFTR, HEY1, SRC, NMRK1, EIF4A1, FAM8A1, CDC42, XIAP, ZBED8, ITGB1, BATF3, VCAM1, MTA1, BCL6, YIF1A, NOX5, CAND1, HSPA5, TSC2, RNF128, SPRYD7, CDH1, NR3C1, COPS6, PCLAF, SMARCAD1, GAD1, RAP1A, CUL5, HNF4A, SP1, TRAF6, CUL4A, BAG6, PIK3R2, GFM2, HSPA8, IKBKG, CCDC146, TAF1, ZNF14, IRAK2, DCAF17, CLDN1, MRPL44, SUMO1, MID2, GRB2, UQCRFS1, LNX1, CEBPE, PCDHB14, SERPIND1, ZNF749, ICAM2, LDOC1, VCP, RAB12, FGFR3, APP, DEPDC1, BMX, CSF3, FAS, CUL4B, CILK1, SIRT3, CTNNB1, LIG4, ZFPM2, GSK3B, NOTCH1, VAT1L, RELN, LGALSL, SPI1, EIF1AX, LAYN, USP19, SMARCA2, GINM1, CT83, PTEN, RAC1, STC1, IGBP1, STARD4, EED, TRIM22, ATF4, SMARCA4, UBQLN4, YWHAE, CREB1, SCG5, RIPK3, BCL2A1, DCUN1D1, COL6A3, CCDC190, CALM3, SMAD1, NFKB1, ECD, TMEM33, PLAC8, SIRT7, JUP, ATP6V0A4, PTPN13, RARA, JUN, RUVBL1, TMEM45B, ILF3, PIN1, USP7, HIF1A, CLTC, TMEM177, CFP, PRKD2, EP300, GNAI1, UBE2D1, IQGAP2, TP53, ASB2, PITX3, USP43, LIMD1, NOB1, ANKRD50, KRT14, COL12A1, EGLN3, PGR
Column: CAM4-8-729-s019.xlsx-Table_S12-Unnamed_5
Caption: of the common hub‐node in the two networks (Figure 4E, Figure S4 and Table **S12**)  Click here for additional data file

Genes (1353): RPLP2, ANKS1A, MORC3, FKBP15, PGM2L1, ANXA2, KDM5C, HECTD1, AHNAK, SRRM2, PSMD4, LRRFIP1, GATAD2A, SIRT2, PPP4R2, SART3, CCDC102A, HSPA9, LRRC40, MEF2A, TMEM164, RRBP1, PPP4R4, PARVA, KDM4B, QSER1, SCAF11, PRKCB, HDAC1, PPFIA1, BBX, RBBP5, GRIPAP1, L3MBTL1, DDX20, CAMSAP1, ANKLE2, DHX9, AKAP9, HNRNPH3, CCDC51, TRA2B, RB1, CASC3, LRCH2, RNF115, DST, DDX42, MECOM, STK26, SCARF2, TCOF1, SIN3A, PHACTR4, FANCI, MRE11, STIM1, RREB1, RALBP1, LIG1, SNRPD2, MRPL45, TRMT10C, AKTIP, ZC3HC1, CTIF, C2CD2L, LPIN2, MAP2K2, GART, ATE1, C9orf78, RPS6KA1, CLN6, SLTM, RYBP, PCNT, OXR1, DAXX, PPHLN1, UBL7, TOP2B, RFFL, NCK1, ARID1A, THRAP3, HDAC2, MCM4, PPP6R1, HOXA5, SRGAP2, ZMYM4, PBX2, SCML2, ELMO2, DCTN1, ACTN4, CUL1, NFATC2IP, RAB11FIP5, INPP5F, TRIP12, SPTBN1, PARD6B, PDIA6, GLI2, ZEB1, RANBP2, CMTR1, ATXN3, FIP1L1, MYSM1, CIAO1, ACSL1, KIF23, CDK13, ARHGAP12, REEP3, PKN2, IRS4, TBX3, BUB1, MPZL1, DCP1A, MED1, AKT3, RABEP1, CDC42BPB, SLC38A1, ELAC2, YEATS2, ZC3H13, MARCKSL1, SPEN, CAMKK1, PDHA1, RBM12, FKBP5, CDK2, CCDC88A, NOLC1, IQCB1, DDX10, AKIRIN2, EPPK1, MCM9, MDC1, SAP130, PLEKHA7, WEE1, CNOT1, ALKBH5, SQSTM1, KLC1, G6PD, PYCR1, USE1, COPS7A, SMARCAD1, SENP6, HEATR6, SUPT20H, AGTRAP, G3BP1, MPRIP, LMNB1, OXSR1, APC, STX7, GAK, BCCIP, KLRG2, SGTB, DSN1, DPF2, HNRNPUL1, RER1, CUX1, SCRIB, ACTL6A, LRWD1, CEP95, EPN2, SESN2, FYTTD1, ARHGEF11, HNRNPF, IFT74, LSG1, TCP1, JMJD1C, CDC25C, TICRR, HELLS, CNOT12, GRK5, ITPR3, PRPF38B, GRK2, USP28, KIF1A, SSRP1, CDK12, BAG1, RLF, EIF5, TSC2, BMP2K, GTF2F1, VRK1, SLC4A1AP, CDYL, DUS2, RALY, BZW2, RBM8A, PAG1, MCRIP2, FKBP3, AXIN1, MOB1A, ATP5F1C, EIF2A, TRMO, PPP1R12C, CTNNBL1, USO1, MSH6, HNRNPAB, DIS3, GOLGB1, GPI, SRRM1, PDHX, PNN, MTA2, TTLL12, ATP8A1, KTI12, PGK1, SEC16A, ESF1, ASMTL, YBX3, CCAR1, C1orf174, SETMAR, DROSHA, TAB2, TTK, HMGB1, NCOR1, CDK9, SACK1B, ELAVL1, HEXIM2, HNRNPU, NOB1, CCNY, RAB8A, FTH1, AMPD2, NDUFS4, GIT2, FAM169A, CWF19L2, PACS1, RNF138, CHCHD3, ZC3HAV1, TLK1, EIF1, PRKAB1, POGZ, RCOR1, PRKCI, MAP1A, HDGFL2, CASP2, EIF2AK1, DENND1A, DHX8, DCLK1, DDX17, TACC1, EEF1A1, CAMK2G, RTN4, RIF1, CTTN, PPP6R3, NUP98, TAF2, CCDC43, YTHDF2, ISY1, SENP7, JPT1, STRN3, KIAA1671, PRKAB2, PALM3, RAD51AP1, TLK2, APIP, CLPX, PLK4, DNAJA3, PURB, RBBP6, SYMPK, ZYX, PALLD, TRAM1, KIF11, MTM1, IRF2BP2, YBX1, RNF113A, CKAP2, PRORP, APBB1, CLN3, PRKCQ, SIK2, CTPS2, GTSE1, SH2B2, RPS3A, SSB, CTR9, AFF1, BLTP3B, GPATCH8, SLAIN2, ATR, RPL6, GOLGA2, USP47, PCIF1, CTPS1, HSP90AA1, DNAJB6, UBR5, MCM3, PAXBP1, RAB3IP, MRPS35, SRPK1, KDM3B, CCT3, STIP1, DCAF8, TUBB4B, MTA1, STK11IP, PIMREG, XRCC6, NES, TRAPPC8, UBE2M, USP37, EIF3H, PBXIP1, ARFGAP3, MTCL1, HMGN5, ACOX1, RBM27, ARMC1, ZBTB21, PCBP2, NUCKS1, CD151, DTNA, RAI14, NDRG3, CNNM4, NFIC, CDC37, CEP97, WNK1, NDRG2, LRPPRC, INF2, OTUD5, KHDRBS1, NSF, UBR7, DBNL, TP53BP2, HMOX1, OBI1, NUP62, MORC2, TPI1, GBF1, UFD1, HEATR5B, GPBP1L1, DIDO1, THOC2, CRACD, ARID3A, C1QBP, MAPT, EEF1B2, HNRNPD, IKBKB, EXOSC7, RBM26, CHERP, MAP4, SLC39A3, PRDX4, BET1L, DYNC1H1, BRSK2, DNMT3A, COL9A1, MYO1E, NKTR, KIF4A, GAPVD1, MARK3, ABL2, OGDH, ERC1, TMX1, MYC, PRIM1, VIM, PTGES3, FBRSL1, SAP30BP, TRAPPC10, ATRIP, EGLN1, SLC12A6, SSH3, DYNC1LI1, DIAPH1, GINS2, BRD4, NDE1, SEC62, DPYSL2, STARD3NL, LRRFIP2, CLSPN, RIC8A, HADHB, RAP1GAP, TBCB, ZNF687, TFG, MAP4K3, CEP170, RCOR3, CSNK1G1, SYAP1, C2CD4C, EPB41, WDHD1, KIDINS220, NHERF1, CSTF3, CBL, UTP14A, GYS1, PUM2, CETN2, GNL1, PCNP, OSBPL8, TP53, CLASP1, CDV3, ABCF1, MAT2A, DMXL2, ARHGAP1, PAFAH1B2, HADH, SASS6, KPNA2, SFSWAP, TRIM25, ATRX, ARFGEF2, EIF4ENIF1, SKA3, HNRNPDL, LASP1, ARHGEF12, CTNND1, APPL1, MRPL13, PTPN13, HNRNPM, RIOK3, BCLAF1, DAP, PPIG, NSMCE1, USP8, COPE, PPP1R8, RBMX, PRKDC, NUCLEOLIN, STX16, TOP1, NECTIN2, ADNP, LMO7, GPR50, HSPH1, OTUD4, HNRNPA0, AGK, RPA1, MAGI1, PRPF38A, PKP4, CCAR2, EIF5B, PSMD13, CCNA2, EIF4G3, CDK11B, NUFIP2, BDP1, ARRB1, UBR4, SLC16A1, RBM14, POLR1G, CHAF1A, JPH1, RRAGC, FAM117B, RBM17, BNIP3L, MDN1, RALGAPB, WASHC2C, PTPN2, TRIP10, XRCC4, DTL, SPAG9, EHMT2, ATG2B, SLC29A1, ZRANB2, BLTP3A, FUS, SNIP1, PRKRA, JADE3, ZC3H15, SIPA1, RPLP0, SBNO1, CEP112, NOSIP, DPYSL4, PDLIM1, TXLNA, RPS18, PRPSAP2, MIA3, SCYL3, SF3A1, DNMT1, EPB41L2, BOD1L1, CD2AP, BRCA1, PLEKHA5, ESYT2, LARP6, HAUS6, OCRL, HLA-C, EIF3CL, CCDC50, PI4KB, DDX46, SLC1A3, CAD, HMGB2, EMD, PHF6, MAPRE2, SNX12, NHSL3, STAG1, DNM1L, LYSMD4, TRAPPC14, LMNA, C2CD5, NPM1, RPS7, PPIE, RAB11FIP1, HSPB1, RPL26, TIPIN, NAP1L4, PPA2, PRP4K, TPR, CEP170B, COPS3, MAP1B, ARAF, RTKN, ADAM17, PABIR1, ACTR8, ARHGEF16, ANLN, TRIM28, EHBP1, STK10, DLG1, PPP1R2, EDC3, CHAMP1, KATNA1, SRSF6, FOXJ3, HSPA8, SF3B1, PRRC2C, SLK, PARD3, CRTC1, VPS13D, TRIM24, KLC4, RAD18, GOLGA4, WDCP, TEPSIN, NSUN2, RBBP8, EIF3J, MATR3, PELI2, TOM1L2, DENND4C, EAPP, FAM177A1, WDR44, HLCS, LUC7L2, RETREG3, AHSA1, CDK14, GIGYF2, ZC3H4, RBM15, UIMC1, C6orf47, DSP, HNRNPL, AP3B1, RTF1, CERT1, CPSF7, LRBA, PJA2, MED17, TP53BP1, ZEB2, KIAA0319L, LEMD3, YTHDF1, ATF7IP, LRCH3, SETX, PKP2, RIOK1, CDC42EP1, CCNK, THOC5, HIVEP1, BCL7A, TNRC18, H4C1, EIF3A, PRKAR2A, ZNF830, SDAD1, CEP135, NKAP, NUMB, SUMO1, PPID, SNAP29, ABL1, SPTAN1, METTL15, PLEKHF1, PSMD11, HACD3, MACF1, FNBP1, DPYSL5, PIAS2, MON1A, HDGF, PRCC, SLC25A46, ADSL, COPZ1, COG3, CABLES1, FER, USP34, FLNA, SNRK, CPSF2, BPTF, CDC20, F11R, EDC4, U2SURP, MAP3K21, SLC35A5, OSBPL3, TTF2, PARG, CDK17, CFDP1, EPB41L3, KRI1, C8orf33, NUP50, POLR3A, BUD13, NCAPD2, AHCTF1, PPP2R5A, ARID4B, PATL1, ZNF24, VCL, RNF20, CLNS1A, GTF2E2, BACC1, CTBP1, MTFR1L, MTRR, AEBP2, HIRIP3, CTDSPL2, DVL3, YY1, SETD2, ABCF2, SAP30, HDAC4, PHF3, PAK2, WDR33, BICC1, ZNF326, JMY, HNRNPLL, PDE8A, SUN2, EIF2S2, RPAP3, EIF2B4, CIC, RBSN, MTOR, VDAC2, BAG3, USP15, BRD9, PRPF31, ECHS1, RCN1, POLE, NUP93, SNW1, REPS1, PDAP1, CASP8AP2, UCK1, HNRNPC, SF3A3, FASN, CHD8, TRAFD1, POLA2, MTDH, TASOR2, TIMELESS, SETD5, CPD, XPO1, AP3S1, SF3B2, CTDP1, PCM1, CABIN1, PRR12, GMDS, NOC2L, L3MBTL2, ARL2BP, GPS1, COX4I1, SH3BP5L, SIKE1, NASP, FRA10AC1, RRN3, IK, TOX4, SATB2, PODXL2, AMOT, RBL1, PTPN12, RPS27, DCUN1D5, BCOR, EIF4A3, USP1, KLC2, GPN1, RBM33, KIFBP, ERCC6, TAOK3, CXXC1, ERBIN, AKAP13, ANKRD17, SACK1H, DCP2, MFAP1, EML4, CDC26, ALS2, LARP1, GRB10, C1orf226, RAD9A, POLD3, HNRNPA3, FKBP4, TRRAP, HTT, RPTOR, NUMA1, MARK2, MRPS31, MAP9, SPECC1L, ZNF609, RECQL, UBE2J1, MED24, API5, ARFGAP2, HSPD1, TRMT6, CEP350, EIF1AD, N4BP1, TJP1, DIAPH3, NSFL1C, ULK1, NUTF2, PABIR2, EEF2, HMGA1, BOP1, AAK1, ABLIM1, PPP4R1, IQGAP1, PHKA2, NOP14, EPS15, MYL12B, ARK2N, CCDC82, NAV1, DKC1, FOXO1, VAMP4, ST13, PTPN14, NSMCE2, PPP2R5E, ACIN1, PLA2G4A, GPATCH11, POLR3GL, RERE, SRSF9, NAA35, MRPS9, KIF14, PPP1R12B, PIKFYVE, TBC1D4, EEF2K, PEX19, PHF14, CCDC97, MRTFB, DGCR8, TP53I11, CDK7, EEF1A2, EIF4B, BAIAP2, CKAP4, STT3B, KHSRP, KPNA3, MAP2, BCL7C, SUPT5H, UBN2, SMC4, CKAP5, GATAD2B, SAFB, PIAS1, WDTC1, KCTD20, TIMM50, BMI1, UBAP2L, TOR1AIP1, PRDM10, TATDN2, GEMIN5, DDX39A, LEMD2, SP3, CBFB, DYNC1I2, SH3PXD2A, PRDM2, ADAM9, IGF2R, TRMT1L, CLEC16A, LBR, ANAPC1, SMARCA1, GTF2I, SMC3, DHX34, RANBP3, ATXN2L, HTATSF1, CLINT1, NUP153, UBE2O, DSG2, ILF2, RADX, MPP1, KANSL2, TFIP11, DYNC1LI2, EFTUD2, AARSD1, PPIL1, GSK3A, ELOVL5, LARP7, EIF4H, ABCC5, RILPL1, AKAP1, CAPRIN1, DDX6, MYO18A, NOTCH2, PXN, SETD1A, PSMD3, SSH1, UBA6, CTTNBP2NL, NCOA3, ABI1, PPP1R12A, CAMSAP3, SGPP1, MVB12A, AP5Z1, TRA2A, CTNNA1, SYNE2, FKBP14, ECE1, CFAP36, SRSF11, SCAF1, EIF4A1, PPP1R7, ZNF653, ZMYND8, MID1, CD2BP2, TMPO, RBM10, FXR1, MYH10, CRTC3, WIZ, PTPN1, FERMT2, SCFD1, SRPRB, GAPDH, NIN, LDLRAP1, OSBPL1A, SYNRG, SRSF10, IWS1, RPS23, RBMX2, AKAP10, OSBP, TCF20, NT5C, KIAA0930, CAMK2D, PFN1, CGN, BTF3, NCAPH, DIP2A, FAM171A2, NAA15, DICER1, NRDC, PLRG1, PARP1, RNF213, DYNLL1, SERBP1, STK4, SUPT6H, STMN1, AFF4, MAP3K2, BAG2, ADD1, LIN54, GSPT1, GAB2, LUZP1, WDR70, CRYBG3, MAP7, NCAPG, PPP1R9B, SIPA1L1, POLD1, TBC1D15, KIAA1143, CANX, EPRS1, ARHGAP5, GPRASP2, USP10, KIFC1, MBD3, PFKL, RPS20, GLCCI1, ARFIP1, CHD4, LENG1, ENAH, MBOAT2, MYH9, HDLBP, MIDEAS, FAM76B, WDR20, PTPN3, TFAP4, LSR, PUM1, SSH2, FAM53C, PLXDC2, MAP3K20, USP20, ENO1, MCM2, DDX21, SNRNP27, STOML2, DNAJC12, PIN1, TIAM2, TOR1AIP2, CALU, PHF8, EIF4G1, ATP1A1, TAGLN2, RAD54B, FLCN, ATG9A, CORO7, ALDH18A1, SALL1, BICD2, RBM5, SLC26A2, DCAF12, CLIP1, DLGAP5, EIF3G, DENND4A, OGFR, EHD4, VGLL4, CEP43, AGFG1, KANK1, LRPAP1, ADD2, H1-4, TNIK, MSH3, AASDHPPT, COPB2, PFAS, NCOA7, SUCLG1, SET, AGAP3, PHC2, MAPKAPK2, GSTCD, RAF1, IRAK1, DERL1, PBDC1, RRP12, CAAP1, PAXX, CIZ1, ARNT, CCNT1, RC3H2, AP3D1, PHAX, HYPK, DENR, LIMA1, DND1, PSMD2, NXF1, PDIA3, BCR, BAD, MEIS2, POM121, TACC2, KAT5, USP24, MAP3K4, CNOT2, EHD1, CBFA2T2, BIRC6, ARGLU1, FAM241A, NEK9, PRRC2A, DOCK7, BCL9L, DNAJC2, LNPK, IRF2BP1, IPO5, HNRNPA2B1, LTV1, CYP7B1, CBX1, RALGAPA2, AFDN, FDX1, MAP4K4, ZC3H11A, BRAF, NBN, OSBPL9, RCAN1, FCHO2, TJP2, LEO1, TACC3, UBXN7, MARK1, TIPRL, HSP90B1, OSBPL11, HSPA1A, SMARCE1, DHX16, CCDC86, HUWE1, DBN1, CSNK1D, MIER1, HNRNPH2, SORBS1, GOLGA5, FXR2, KIF1B, CNOT4, VRK3, NACC1, MYO9B, GRP, PRKCSH, OFD1, NONO, FOXO3, IMPDH2, LCOR, MYCBP2, COPA, PAK4, PRRC2B, ACO2, CNN3, KNL1, TASOR, EIF3E, SNRNP70, SEC31A, DNAJC5, HOMEZ, SUGP1, SZRD1, SON, PHKA1, SDE2, PDLIM4, STEAP3, KTN1, GTF3C1, JUN, CRTC2, NOP58, CLASP2, CDC42EP4, DNAJC1, SLIRP, NARF, INA, ITSN2, VPS50, TGS1, R3HDM1, LSM14A, MAGI3, TMF1, GPSM1, NUF2, ASCC2, SAMHD1, MIER3, GAB1, CAMSAP2, CTNNB1, HELZ, MAGED2, ACTA2, SIK3, CHAF1B, CENPF, ILF3, DIP2B, HBS1L, STK39, PISD, MAP3K3, CCNB2, RFC1, KIF13B, TRMT10A, MKI67, HSP90AB1, WBP11, DDB2, NHSL1, AKAP12, RABGEF1, GLI3, HIP1R, RALGAPA1, C1orf52, ATPAF1, KGD4, HSPA4, DDX1, CIRBP, KMT2A, PGAM1, MARCKS, MICALL1, TCEA1, SLC71A2, NCOA2, RAB11FIP2, RNF2, BSG, MICAL3, MRPL16, PAF1, CARMIL1, HNRNPA1, RPS6KA4, MAP3K7, METTL3, VCPIP1, EZR, ANGPTL2, GPATCH2, MEX3C, RABEP2, BCKDHA, RPRD2, MAP7D3
Column: CAM4-8-729-s013.xlsx-Table_S6-2-Table_S6-2_PKD2_phospho-dataset
Caption: 2565 phosphopeptides and 1623 phosphoproteins were identified upon silencing PKD2&3 (Figure 3B and Table **S6**)  Click here for additional data file

Genes (1592): NCOA3, BAZ1A, KHSRP, ITPRIPL1, FAM199X, BIN2, AASDHPPT, LRWD1, HMGB2, NSF, GAK, STK11, MPHOSPH9, ARHGEF2, SRSF11, MED12L, OSBPL9, ASPSCR1, SDE2, MYRF, TBC1D5, USP14, ZBTB4, KLC4, ERBIN, NOP58, TCEA1, SAP30BP, MEF2D, PALM2AKAP2, PALLD, MTCL1, PIP4P1, GSPT1, OGA, ATP5F1C, USP28, MAP7D1, VPS13C, TAPBP, PHF6, ATG16L2, VGLL4, SNX17, EPRS1, CCDC88B, LY75, CCNL1, MYSM1, HSPA1A, EXOSC1, RBM26, RRM2, RNF213, ABCF1, DNMT3A, PARP6, SUPT6H, LRRFIP1, MAP3K4, TLE4, KHDRBS1, ARHGEF16, NCOR1, DIAPH1, RILPL1, ADAM9, COPE, RPS7, MED12, WDTC1, HS3ST2, TMOD3, COL5A2, INF2, NELFB, ULK1, FMNL1, ARPP19, SSH3, CERT1, AMOT, CLASP1, SON, KGD4, N4BP1, SMC4, NRBP1, DDX42, TGS1, CDK16, AP5Z1, DPYSL5, ARID1B, ABCE1, PDHX, UBAP2L, KIF1B, EPHA2, LEMD3, PI4K2A, PAPOLA, POGZ, AKTIP, SRSF10, NMT1, PACS1, KMT2A, PRKCQ, DIRAS2, FYTTD1, CUX1, BZW2, PPP2R5A, PDPK1, TUBB3, DOT1L, SEC22B, PPA2, TAOK3, ARRDC1, MECOM, RAD51AP1, PHACTR4, HNRNPA1, ARFIP1, SLC39A3, HDAC1, SUMO1, HNRNPA2B1, PTK2B, RERE, RBBP7, LSR, TUBB4B, HCFC1, RNF113A, SORBS1, MRPS9, YBX1, ISY1, HSP90AA1, FOXO3, LHFPL6, TRMT10A, RAVER1, UBXN7, UBN2, SMARCA1, MCM3AP, DCP1B, SLC9A1, DENND4A, LIG1, RILPL2, ACSL1, CBFA2T2, PNN, STRIP1, ELMO1, RAB7A, GPN1, KRABD2, PGM2L1, ACOX2, ATP2B1, RBM14, SCAF8, IWS1, NOP14, NR2C1, PHRF1, SYNRG, MAP2K1, ITPR3, RER1, PPP1R12B, PNKP, HBS1L, CUL4A, TLN1, DNAJC2, ACTB, SRRT, EIF5B, RRBP1, CCNT1, MARCKS, MAPKAPK2, TMF1, DEF6, DHX57, EIF2AK1, NASP, SERBP1, PISD, WIZ, CENPF, DDX39A, RAI1, ZEB2, UHRF1, U2SURP, FOXP1, CCNYL1, RBM25, HLA-C, MAT2A, TFAP4, MIER1, SGPP1, SRRM1, NUP188, C16orf54, ALS2, ARAP1, TOP2A, TTN, NCBP3, CDC25C, BCL11A, HUWE1, PPP6R3, CCNL2, PPHLN1, MICAL3, TOR1AIP1, RBM10, HCK, SNRNP27, APEH, EBF1, KIF14, SMARCA4, REPS1, PDXDC1, RFX8, EEF1A2, SATB2, LRRC40, BAZ2A, EPN1, ARID4B, SETD1B, COPB2, RIF1, TOR1AIP2, PCBP2, KIF11, GAB2, ELF1, DCP1A, SUN2, DENND1A, TEPSIN, CAMK2G, ALDOA, HNRNPM, CLN3, TOX4, CNN3, KMT2C, PCM1, STARD3NL, CSRP1, WASHC2C, SLIRP, TSLIG2, MTMR6, CHAMP1, CEP135, SDAD1, PIAS1, OXSR1, PPP1R26, EEF1A1, WDR43, PRRC2B, MYO18A, CHD8, BMP2K, ARFGAP2, NCAN, FIGNL1, GTPBP1, RNASEH2B, NAA30, ZYX, ARNT, HTT, TP53BP2, DDI2, RBM5, GATAD2B, CFAP36, HNRNPUL1, FNBP4, HOMER3, NCAPD3, PCNP, GATAD2A, LNPK, RPS14, DOK1, THUMPD1, NARF, NHSL2, SCAF11, DHX16, BAG2, MYO9B, SLC29A1, MAP9, TLE5, PSMB9, THRAP3, PFKFB3, DDX20, MYH9, TNIK, PBXIP1, TRAM1, SSRP1, FASN, BRD9, GMIP, OCIAD1, SPTBN4, ETF1, POLD1, TLE3, XRCC5, BCL7A, MAP2, CLPX, SIK2, SLC38A1, PRCC, RBMXL1, SUPT20H, CSRP3, CRYBG3, N4BP3, CEBPZ, PHACTR2, PRKAR2A, EIF4EBP2, RAD50, RPRD2, DTL, NEXN, DBNL, CEP350, MAGED2, GYS1, PHF3, PDS5B, CLSPN, KPNA2, TP53, SETD5, SNIP1, DCTN4, CALM2, STAG2, SETD2, AP3B1, POLM, PRIM1, NCAPD2, PRKCSH, FAM193A, HMGB1, PI4KB, RLBP1, NUP153, EPS15L1, HADH, TRAPPC12, DNAJA3, ALDH18A1, COIL, PSD4, KDM2A, NOL9, SUV39H1, BRD4, SP110, ROS1, VPS50, LRMDA, LEO1, MRGBP, C2CD2L, AGAP3, KRI1, LUZP1, RBM15, STK4, SF3B2, LEMD2, RAB44, EIF3A, COG3, AHNAK2, CDCA8, KCNH1, PML, RIC8A, RBSN, MCM7, DOCK7, TLK2, TAF6L, TRA2A, SH3KBP1, ILF3, WDR27, TRAPPC9, CDK17, ATF7, ARFGEF1, WDHD1, GTF2F1, MPHOSPH8, PPP2R2B, SLC71A2, STK10, TRPA1, SYMPK, PPFIA3, GLE1, SGTA, AATF, HHLA1, SEC62, KDM1A, ABRAXAS1, ILF2, TSC2, NUMA1, MKI67, MEF2A, SPAG9, RPS6KA1, RREB1, NAGK, BCOR, MYBBP1A, ATRX, TFEB, TIMELESS, DDX51, CLN6, CDK13, ACIN1, RIOK2, SNRNP70, MCRS1, UBE2J1, TRMT6, TBC1D4, CDC42EP1, FAM169A, DHX34, HPS5, PARP1, ENO1, XRN2, HDLBP, ARHGAP15, LRCH2, OSBPL3, RBM15B, NAV1, WDR75, RING1, FERMT2, C11orf68, TRAPPC14, DNAJC9, FOXK2, BTF3, OGFR, CAD, NHERF1, NOL8, MTFR1L, NFATC2IP, LMNA, SGK3, TTC7A, ALYREF, INTS13, SCAF1, SPINDOC, NONO, ACD, ATF2, ERCC5, TUBA1A, SYDE1, HNRNPLL, PRPF38A, L3MBTL1, CLASP2, NCK1, STRN3, TXLNA, NUCLEOLIN, UNG, KIAA1671, USP10, SFPQ, HDGF, DDX5, DDX41, RALGAPA1, DDX55, ACOX1, BCKDHA, PPP4R4, WEE1, TOMM22, PBRM1, TICRR, C2CD5, NAP1L4, EZH2, RPS3A, VCPIP1, PLXDC2, ABL2, PUM1, GTF3C2, GPBP1L1, MAGI3, ZNF326, CAMSAP3, SRP72, PLCD1, CRTC3, CCDC9, CANX, PYCR1, FAM124A, SIPA1L1, RCN1, SIPA1, PLEKHA7, LIMA1, KDM6A, ZNF653, FNBP1, PRPF31, NBEAL2, BIRC6, CTIF, TOP2B, BAG6, XPO1, MAST2, PTPN14, POLA2, PATL1, BORCS6, NFRKB, STIM1, BLTP3B, PRKCD, CKAP5, L3MBTL2, MED17, UBR5, AKIRIN1, PAK4, MFHAS1, DPYSL2, HSPA8, RB1, MARK3, APBB1, EPN2, IRS2, CDC42EP4, TNRC6B, DDB2, ENSA, PITPNM1, TBC1D1, TP53I11, SH3BP2, IL16, AARSD1, LRPPRC, CCDC97, ZNF609, FAP, BABAM1, YEATS2, APOBR, TMEM164, SACK1H, R3HDM1, RCOR3, MGA, EIF1, INTS15, L3MBTL3, MBOAT2, NUCKS1, PTPN3, PTTG1, ATP13A3, NOX3, PPP1R7, SSB, BRAF, BNIP3L, IQGAP3, CSNK1G1, COPA, PODXL2, EIF4G1, CHD4, PABIR1, ARID3B, PDIA6, TTC33, LDLRAP1, MRTFB, PPFIA1, RAD18, PTPN12, HNRNPUL2, IRAK1, DNMT1, HDAC5, KANK2, BBX, LAS1L, MPRIP, WRAP53, EEF2K, KIF13B, NUP62, KIAA1217, TPX2, ELAVL1, RLF, FKBP14, PCBP1, CCAR1, RAPGEF6, SSH2, CDC42EP3, RANBP3, PPID, PSMD11, CUL1, SLC35H1, NECTIN2, CNOT3, KLHL12, EHBP1L1, NUSAP1, ATG2B, CDCA5, KSR1, POLE, SAFB2, ARID1A, EIF2S2, BUB1, PRKAB2, DYNC1LI1, MFAP1, CEP170B, EHBP1, PAFAH1B2, EI24, NAF1, LRBA, SYAP1, STK25, TRA2B, RABEP1, MPP7, MBD2, PTMA, CNNM4, TRAPPC8, PSMD1, HEATR6, LMNB1, PPP2R5E, PIKFYVE, PIN1, TRAPPC10, HP1BP3, CNOT2, SLAIN2, HMGA1, SLC25A46, GBF1, OTUD7B, QRICH1, STIP1, DHCR7, ERC1, OXR1, SPEN, TFPT, CREB3L3, WIPF1, CDCA7, PWWP2A, DLG1, LYL1, MEPCE, ZNF318, SNUPN, ARHGAP35, KDM4B, PARD3, DIAPH3, ARK2N, TOP1, PDLIM1, EML3, KLC1, TMX4, SUPT5H, CTDP1, ZC3H13, GMDS, RASAL3, SAMD10, STK26, ABI1, AKAP8, NRDC, EPB41, DST, IL2RG, TRERF1, GOLGA4, DUT, PRPF38B, SKAP2, CXCR1, HSF1, MYC, SLC16A1, CENPC, CDCA7L, SIKE1, CAMK2D, NOP2, NOB1, ARMC10, MCRIP2, AKAP8L, EPS15, TPR, IGF2R, EAPP, DTNA, JPH1, TUBB2A, SMARCA2, SRGAP1, MYO1F, HNRNPA0, METAP2, PDE4D, POLR1G, SPTLC3, IRF2BPL, CPSF7, AHSA1, ECHS1, TRAFD1, SH3BP5L, GPRASP2, MYB, NPM1, BPTF, PFN1, NIPBL, SGSH, TACC3, USO1, WNK1, RALGAPA2, RBM33, NUB1, PURB, TRIP12, RNF8, BACC1, IGSF1, FAT1, TMPO, ACTN4, EIF4ENIF1, USP15, HEATR5B, PPP1R12A, REST, G3BP1, CHCHD3, LIG4, RSRC2, ELOVL5, FRMD4A, CHD9, MEF2C, CTDSPL2, FLII, DNTTIP2, KPNA3, NAP1L1, CIC, PKP4, RPLP2, ADD2, LARP7, BAG1, PEX19, YY1, TRMO, MIDEAS, TPI1, HACD1, CMTR1, GTSE1, TNRC18, FAT4, DENND3, DEPDC5, AHCTF1, WBP11, H1-3, H1-10, TAF3, LYSMD2, KIAA1143, RBMX, OBI1, PAGR1, UNCX, PCNT, TFIP11, HSPH1, NCOR2, RBMX2, PTGES3, COPS7A, TTC1, CTPS2, PA2G4, CIRBP, ST6GALNAC3, PPIL4, SRRM2, OSBP, SUGP1, RETREG2, BLOC1S3, PRMT6, NIFK, KIAA0930, NEK9, ATXN3, MPHOSPH10, GSK3A, FAM117B, TMC8, MAP3K3, RALY, PHC2, TIAM2, AHNAK, AFF2, MARCKSL1, SNAP29, PTPN2, ATG9A, SLTM, FXR1, LASP1, PTPN7, TJP1, SAMD1, AKAP12, GPS1, MAP4K3, LENG1, MORC2, NDRG1, DSG2, ZC3H4, TP53BP1, CREB1, API5, FDX1, CLINT1, NSD2, TYRO3, RCC1, NDRG3, AKAP9, HS1BP3, RAD21, EBAG9, CCDC25, AGK, PFAS, CEP295, RHBDF2, CHMP2B, CEP170, MAP4, KIF3C, ZNF267, TBX3, HNRNPU, MRPL13, MDC1, FIP1L1, MSH3, HSP90B1, MDN1, BCKDK, LBR, CBLL1, ENAH, CCDC86, NIN, MOB1A, ARHGEF6, PJA2, VPS4B, MAD1L1, RTN4, STRN4, HNRNPF, COPZ1, SKI, ZC3HC1, DOCK2, SZRD1, PALM3, HNRNPC, LTV1, RFC1, SRPK1, MVB12B, UBN1, CCAR2, AFDN, TSC22D4, PPP1R35, RSF1, MYCBP2, JUND, APLP1, ADAM17, CDK14, PHKA2, C1QBP, WDR33, SMC5, IFT74, CCNA2, AKAP10, MCMBP, GTF2I, PAICS, SIRT2, CTR9, CTU2, ILRUN, NUDT12, SRSF9, CTNND1, ZC3HAV1, PRP4K, GFI1, PPP1R8, PELI2, EDC4, BET1L, UIMC1, TACC2, SUB1, POLR1A, CKAP4, STK39, TRRAP, PDZD8, RCAN1, RPS20, DCP2, KCNAB1, ZEB1, BUD23, DCUN1D5, FAF1, IRS4, ARHGEF5, CFDP1, ADNP, CEP112, SBNO1, MAPRE2, AKAP17A, AKIRIN2, PPIG, PGAM1, EIF2AK4, SSBP3, CD2AP, MRE11, ARHGEF12, USE1, RAF1, GPATCH2, ST13, PSTPIP1, RPS18, CTBP1, KDM5C, MID1, SIAH3, STT3B, PPP6R1, CAPG, ASMTL, TBC1D2B, SNAPIN, SH3BP1, UTRN, DSP, MIA3, GTF3C1, CHTOP, MTA2, ZNF830, HECW1, CRACD, BNIP2, CALU, SMG9, CEP43, ESYT2, PKM, JMJD1C, USP24, THAP9, SCRIB, DOCK5, SENP7, F8, PANK2, RBL1, CXXC1, NFKBIE, EIF4G3, RPAP3, PRR12, EIF3J, ARHGEF18, SUZ12, PTPRF, BAIAP2, HEATR1, CAVIN4, EIF3E, ARHGAP45, STRN, ANKRD17, NBN, ADSL, AIMP1, OGDH, ATF7IP, SIRT1, PDE4DIP, HDGFL2, RTF1, RBM8A, KIDINS220, KDM5A, SLC1A2, CABLES1, H1-5, TASOR, ARHGAP17, MCM3, DDX21, COL14A1, NFATC3, DLGAP5, IKBKB, TANC2, FBRSL1, PPIL1, IRF2BP2, CFTR, IKZF1, ABL1, LRRC47, ADAR, RPS6KA4, RC3H2, INPP5F, BET1, MAP7D3, CPD, NOLC1, ATXN2L, MRS2, PIMREG, SETD1A, PPIP5K2, NUFIP2, TCOF1, TLL1, RPTOR, PTRHD1, UCHL3, SLK, ERICH1, OGFRL1, TAF12, MACROH2A1, ARHGEF7, ATP7B, MAP1B, PRKCI, CHTF18, AFF1, SOS1, SNRK, YBX3, NKAP, OSBPL1A, FKBP5, ARRB1, PBX2, USP39, GPATCH8, IFI16, NDUFS4, SP3, TPD52L2, PRKCE, CAVIN2, SEC31A, CHERP, PGM2, RSL1D1, RPS3, TRIP11, FLCN, UBL7, NCAPG, KIF23, KIF5B, DICER1, WAPL, ICE1, CRTC1, MICALL1, BRF2, MBNL1, KLC2, LSM14A, ZNF687, SNRNP200, CABIN1, DHX8, DDX24, GRK2, SNTB1, SLC12A6, DVL3, ARID3A, WDR87, DNAJC1, EMD, FUS, RRP1B, SMCR8, RECQL, EDC3, DDX46, PAK2, CD2BP2, EXOSC9, WASHC2A, XRCC4, RYBP, CHAF1A, DTD1, POLD3, ESF1, GPALPP1, PTPRC, ELAC2, LIN54, FRY, BICD2, DKC1, LRRFIP2, ACTR5, MON1A, PARVA, KDM3B, SNRPD2, AMPD2, STK11IP, SSH1, TERF2, RETREG3, HYPK, HSP90AB1, RPL6, IRF2BP1, ADD1, CTPS1, CSNK1D, ATRN, TMEM87A, TBC1D25, C9orf40, PCIF1, UBXN4, ZRANB2, BUD13, AKT3, AP3D1, RBM17, SMC3, CEBPE, CCDC6, DDX10, LDB1, EEF1D, USP1, KIFBP, SCN11A, LARP1, LCP1, ATP1A1, JUNB, LMNB2, TERF2IP, MATR3, NUP210, RAB8A, EIF4B, JMY, CDC73, GAPVD1, CDH2, PSMA3, TCP1, ANLN, MEN1, KTN1, SLC4A1AP, STX7, ASCC2, USP47, SRGAP2, ADAMTS18, UBE2O, IRAG1, PLK4, MBD3, DAP, NOP56, RIOK1, CRTC2, KLF3, KBTBD11, PDCD4, SCML2, PRDM10, FAM91A1, VDAC1, DOK3, PLEKHA5, TMEM131, SIK3, AAK1, HSPB1, RIMKLB, AEBP2, BCLAF1, RTKN, CAT, KIF1A, CDK12, DYNLL1, CIAO1, MED24, NOSIP, AURKB, SUV39H2, HNRNPA3, ANAPC1, TBC1D10B, MAP1A, UNC45A, NMD3, IFT70A, BAD, FBXL20, NAA10, FTH1, PRKAG2, CDKN2AIP, MCM6, MACF1, CCDC9B, SRSF4, HMGCS1, RPL24, ARFGAP3, NOTCH2, NIBAN1, NUP88, FYB1, KHNYN, BRWD1, EIF3B, HMGN5, MTM1, MARK2, SEC16A, AKAP1, CBFB, VAMP4, CAP1, SMARCA5, G6PD, SCAF4, F11R, MAPT, FANCD2, PRKCB, DSN1, NCKIPSD, KNL1, PSMD13, DOCK10, CPSF6, TIGD6, SASS6, DCAF8, PCOLCE, THOC2, GALK2, EML4, FAM53C, DENND4C, GAB1, NFIC, PPP4R2, DHX9, ALKBH5, CCDC82, SMARCE1, NR2C2, PRAM1, BOD1L1, WDR44, CRACR2A, PDE3B, MAVS, REV3L, OBSCN, FLNA, SPECC1, ENGASE, LIX1L, TLK1, SF3A3, MAP3K7, HRH4, MAP7, CDC20, SPECC1L, BLTP3A, DMXL2, DENR, SRSF6, FKBP3, BAZ1B, EPB41L2, GEMIN5, JPT1, NACC1, GLI3, ATP8A1, TRIM28, TJAP1, GFPT1, PSMD3, HIRIP3, PHC3, GNL1, HSPA9, VIRMA, DEK, RAB11FIP1, MED15, DPF2, PSMD2, ATP2A2, SQSTM1, MTA1, METTL15, DNM1L, IMPDH2, NHSL3, PDS5A, EIF4EBP1, MICALL2, CSTF3, PRKAR1A, YRDC, PKN2, MAP3K2, VRK1, OSBPL11, EFTUD2, GOLGB1, BCCIP, SLC4A7, C8orf33, MICAL2, RRP12, AGAP2, PDE4A, PGK1, PRKRA, EIF2A, RABEP2, MIER3, UTP14A, MYH10, CAPN14, PTPN1, NOC2L, DIDO1, PUS1, VASP, HDAC4, LIG3, ARMC1, PSMD4, XRCC6, PUS7, ARHGEF1, GIGYF2, UFD1, BMS1, ZC3H18, CLNS1A, ABCC5, RANBP2, CHRAC1, MARK1, MCM2, HAUS6, MRPS35, FCHO2, PRKAB1, MECP2, CDK7, MTDH, ATRIP, LPIN2, PPAN, FANCI, ATXN1L, COL15A1, PABIR2, CAMSAP2, HNRNPH1, CORO7, HELZ, SFSWAP, CNOT12, VIM, MAP1S, SF3A1, ZMYND8, DDA1, ARFGEF2, DDX6, CAAP1, PBDC1, NKTR, EZR, CETN2, SNN, C9orf78, TJP2, GINS2, PRRC2C, TUBB2B, DDX17, NLRP12, LCP2, NCAPH, KCNAB2, MED1, SIN3A, TTLL12, COPS3, MVB12A, PRDM2, FKBP15, CBX4, SLC25A32, PRRC2A, RUNX3, FGD5, RNF138, NCOA7, LMBRD2, BRD3, ZMYM4, APC, PLEC, ABCC4, DDX54, SF3B1, BRCA1, UBR4, ITSN2, ZC3H15, MAP2K2, KCNMA1, TTF2, KDR, NSRP1, CCDC43, NSUN2, MYBL2, TMX1, MSH6, CASP2, STMN1, TSSC4, LCOR, WDCP, CASC3, POM121, CTTN, RCSD1, FAM171A2, DOCK8, NUP98, MAPRE1, DROSHA, NSFL1C, MAGI1, BCL7C, RBPJ, RABGEF1, TFG, GRIPAP1, HNRNPD, LYN, MAP4K4, HNRNPDL, USP19, HTATSF1, C1orf174, DGCR8, MEX3C, RPA1, C1orf226, NACA, CBL
Column: CAM4-8-729-s013.xlsx-Table_S6-3-Table_S6-3_PKD2_3_phospho-dataset
Caption: 2565 phosphopeptides and 1623 phosphoproteins were identified upon silencing PKD2&3 (Figure 3B and Table **S6**)  Click here for additional data file

Paper: PMC6504119 (part 1 of 3)
